Paper: PMC8513878
Source: Rummagene, which extracts columns of genes from supplementary tables. Genes are given as human symbols even where the study used another organism, and not in the table's order.

Column: pone.0257199.s007.xlsx-Table_S7_1-Comparison_FTIR_data-Unnamed_0
Caption: be well correlated (y = 0.0944x – 0.0025; R2 = 0.88) (S7.1 Table in **S7 Appendix**)  CN/P results from the instrument intercomparison.(XLSX)  Click here for additional data file
Genes (17): KRT18, KRT16, KRT17, KRT10, KRT15, KRT14, KRT24, KRT37, KRT20, KRT19, KRT23, KRT38, KRT25, KRT26, KRT39, KRT36, KRT32
